Paper: PMC9597915
Gene lists read by software from the paper's tables and supplementary files (Rummagene). Names were converted to human gene symbols, whatever the organism studied; row order is not kept.

Column: JAVAR-9-432.nxml--Genes
Caption: candidate genes (though non-significant) related to lipid metabolic processes were selected and presented in **Table 1**  Representation of selected gene expression fold changeLIPCABCG5PPARGACLYCPT1APPARG1APNPLA2HADHBABCG8ACACA
Genes (9): LIPC, ABCG5, ACLY, PNPLA2, HADHB, CPT1A, PPARG, ABCG8, ACACA
